Paper: PMC8355594
Gene lists read by software from the paper's tables and supplementary files (Rummagene). Names were converted to human gene symbols, whatever the organism studied; row order is not kept.

Column: Table_2.xlsx-Supplemental_Table_2-Unnamed_0
Caption: analogous human thymic and H-ATO-derived populations. We defined a set of 769 variable genes (**Supplementary Table 2**)  (related to Figure 2): Differentially expressed genes in human thymus and ATO RNA-seq dataset listed in order of appearance as shown in Figure 2B  Click here for additional data file
Genes (768): CXCR3, CD3E, TIMP2, PHACTR2, CCNA2, RIPK2, TOP2A, BTLA, SULT1C4, PIK3C2B, GPR18, ARL5C, CHRNB4, FLNA, CLIP3, UNG, TMEM176B, IL1B, PARD3, UBASH3B, PLXDC1, ADORA2A, S1PR1, STAT5A, RHPN1, ZBED3, DAPK1, FGL2, KCNK17, CD63, CD79A, GOLGA8O, IFI44, CD44, RHOBTB3, ALDH18A1, LGMN, CFH, CYP2U1, BAHCC1, IGFBP7, ARHGEF7, WDR41, LIG4, CEP128, SLFN12L, KANSL1L, GBP2, FKBP5, CD52, TPX2, ASIC1, ST3GAL6, MOB1B, RNASE3, S100A4, NFKB1, CYBRD1, LDLRAP1, LDLRAD4, NDST3, ZNF608, MS4A6A, IGF2BP2, IL32, INTS1, PACSIN1, SCT, SLC18A2, DPP4, IGLL1, HSPA1A, XBP1, TLR10, KLRD1, IDI1, PTPRM, TRAT1, KLRC4, BCL2L1, MCOLN2, IGFBP4, CBLB, ITGA5, PON1, TNFSF8, GBP1, PIK3IP1, GBP4, GLCCI1, PAFAH2, NCF1, CHD1, ADGRE5, RCBTB2, XKRX, RASSF1, LDLR, ADGRG5, HLA-DRA, BCL11B, LHFPL2, LRRN3, OR10R2, VAMP8, BMF, SLC20A1, NDNF, SLA, LILRB4, HELB, ETS1, RORC, LYN, SCN3A, HOPX, LYST, NFKBIZ, PRL, CCL18, SELPLG, PDSS1, OAS1, SCAI, HLA-DPB1, GIMAP6, GIMAP4, SLC15A4, GPRIN3, MYBL1, HLA-B, IGFLR1, HJURP, RNF144A, BCKDHA, RASSF6, CD27, CD8B, NRROS, KLRC3, APOBEC3C, SFMBT2, IL6ST, SMIM24, CDKN2C, AUTS2, ARHGDIA, OPTN, LY9, SAMHD1, SH3TC1, ST6GALNAC4, HK2, DAPP1, RFX8, RNASET2, PELI2, ABLIM1, ARRDC3, ATIC, GAB2, EGR2, LILRA4, CD244, HERPUD1, UCK2, SPIB, TOX, KLRK1, CTHRC1, MAN1A1, GRAP2, HLA-DQB1, APBB1, DUSP7, IL2RB, JAML, KLF6, HHIP, MICAL1, TNFSF4, TSPAN7, TNFRSF21, CMPK2, OPALIN, PTPRS, CAPN2, PTP4A2, PLCH1, MCHR1, GALNT7, BLNK, BAG3, DUSP16, SCD, F2R, ISYNA1, SIGLEC5, CD38, ANXA1, PLCL1, CD300A, CDH24, PPP3CC, SSBP2, ERG, IFI30, KBTBD11, THEM5, GCNT4, RUNX2, FCRL4, CHMP7, GSE1, MAN1C1, RGS18, XAF1, ANXA2, DPPA4, DENND2D, ATP9A, CDKN2D, EPX, CIB2, GPR15, CD1A, EPHB1, CD5, CACHD1, PRSS57, DAB2, AREG, VAV3, IGF2R, TGFBI, OAS2, EPHB6, TBK1, ZFP36L1, IFI44L, HDAC7, CBFA2T3, DUSP6, APBA2, SIT1, OPN3, SIRPG, TENM1, SRGN, NKG7, IRF8, FOXO1, CYTH4, SCML1, GIMAP1, TNFSF10, MAL, RGPD1, JUP, AXIN2, AHCY, SERPINF1, PRF1, C3orf52, TK1, HLA-E, ESRP2, LETM1, CD1D, BASP1, CALN1, GNLY, LRRC8C, BACH2, CCR9, ABCA1, GPR183, BHLHE40, RAB13, FZD6, B4GALT6, AOAH, DISC1, HLA-DPA1, GRN, SH2D1A, PIM1, YBX3, TRABD2A, MYO1F, DTX1, CR2, MTRFR, CD40LG, PIK3AP1, ABI3, RAG2, DBH, VOPP1, STMN1, CTSG, INSIG1, RAG1, HLA-C, CERK, PRG2, PARP8, CREG1, NFATC3, IL18, TBC1D3D, CCR7, HMGCR, KIT, HAVCR2, FCER1G, LRP12, ANPEP, HLA-F, CRTAM, CPA3, APOBEC3G, KLRC2, CLEC2D, RGPD2, TLR7, PREX1, JCHAIN, CYRIA, DDX60, NLGN4X, XYLT1, RUNX1, CDK2AP2, KIR2DL3, EMB, GAS6, PRNP, CCND2, ZAP70, MDM4, E2F2, FRMD6, NCR2, SNX9, TOP6BL, CHI3L1, CAMK1D, TCL1A, IFITM2, KLHL2, PDLIM1, RSAD2, GCSAM, GBP5, DENND5A, SERTAD2, NFE2, GOLIM4, CCL5, IRF4, DACH1, PIK3R6, UNC93B1, CTSB, MYB, OLFM2, PRKCA, ADARB1, TBC1D19, MYO7B, PLEKHG1, PDE4D, LPAR6, SRM, SUCNR1, TYROBP, BTG2, FCGR3A, ITGAM, ELOVL4, BMAL1, NEIL1, FCRL3, MPEG1, HLA-A, BUB1B, ATP8B4, MED13L, CD1B, AMPH, CLDN1, CISH, IKZF4, CPLX1, CARD11, AEBP1, TBX21, BCL6, TASP1, CARMIL1, MPP1, UHRF1, MYO1E, ZNF215, MMP12, ZNF280D, CLEC4C, SEMA7A, STOM, ASPM, CYP51A1, ACY3, ALDH5A1, SKAP1, TPM2, SPRY2, LGALS1, PLEK, MAP1A, ID2, MTA3, PCNX2, FBLN5, ITGA6, CXXC5, TAF4B, PTCRA, SMPD3, CNN2, TP53INP1, MEF2C, PPP1R16B, KIF11, SMAD3, CD1C, CD8A, NELL2, CLDN5, USP18, CORO1C, CTSW, RUNX3, LAIR1, TGFBR2, LEF1, GPR171, PLAC8, RDH10, HLA-DQA1, SYK, PRTN3, NCAPG, CD28, PBX4, ST6GAL1, IRAG2, HMGCS1, SULF2, HSPB1, CHD7, DOCK9, TASL, ADA, PCSK5, LAT2, MX1, PTPN18, C11orf24, DOCK5, SLAMF1, HSP90AB1, IDH3A, GIMAP2, MMP9, IFITM3, RNASE2, ACAT2, PECAM1, GAPT, APOBR, TCF4, PTGDR, BIN1, CDC20, EPHX2, IFTAP, PYCARD, S100A6, GSN, EDEM1, ANKRD55, LIMS2, DHRS3, SERPINE2, CD74, IL10RA, THEM4, TAX1BP3, GFI1, MEST, ARRB1, HLA-DRB1, CAPG, DHCR24, TCF12, SCRN1, CD247, NOTCH3, SCARB2, GPNMB, TNFRSF25, SLC44A2, STAT1, NCR3, TSPAN32, CD96, PRKCH, CYBB, S100A10, AQP3, TSHR, ELANE, COTL1, NOTCH1, ACSM6, TNFRSF1B, ATN1, PTGER2, HLA-DMA, NDFIP1, KCNRG, PLP2, BTK, KCNG3, MAML2, SYTL2, FGD2, ZBTB18, CYSLTR1, ORAI1, SERPINB1, CKS2, ABCB1, NME8, SPP1, SPATA13, SAMSN1, BTN3A3, PLVAP, TPM4, MLLT11, ARMCX1, PTPRE, SH2D2A, CRIP1, FADS1, CYTIP, IRS1, CD36, IRAK3, SPOCK2, P2RY14, PFKFB2, CDC42EP3, ETS2, STK32B, FBXL12, CD3G, NSMF, OSBPL5, GCNT1, ZFP36, PRKCG, HPGD, ZNF683, NEK6, TC2N, IFITM1, PCED1B, SMPD1, STXBP2, HSPD1, CIITA, MZB1, CD248, IRF7, PIK3CD, KCNA3, CD4, TMC8, NET1, SLC7A5, SLAMF7, FNDC9, VPREB1, KIF15, SPON1, STAT4, AZU1, GIMAP5, RHBDD1, TFDP2, NFATC2, MAP7, IFNGR1, DNASE1L3, FCRL6, SEL1L3, TP53I11, THEMIS, HPGDS, CDK6, CHI3L2, MFAP4, SLC23A1, CD226, CHRNA3, ACTN1, CD180, CSF1R, TNF, WASF1, RAB37, PIM2, KIR3DL2, UGT3A2, LAMP5, ANXA4, IL7R, ZYX, PAXIP1, LYZ, CCR4, IDNK, NAT14, ARRDC5, SLC29A1, CTNND1, RGCC, CST7, SLFN5, MPO, CSF2RB, MXD1, LMO7, HCK, PEX5, ICOS, ITGAX, GIMAP7, XCL2, SERPINB8, ALOX5AP, LIMS1, FCGRT, UGCG, JAM3, GIMAP8, ETV6, ADGRE2, SLAMF6, SOCS2, GZMB, TMSB10, GAL3ST4, NAGA, PRMT2, MACF1, HLA-DRB5, NEIL3, CSF3R, KLRG1, SLC7A3, DLGAP5, RGPD3, HHEX, HGSNAT, BCL2L2, CHRNA5, TTK, CDV3, TFEC, CD34, SQLE, SERPING1, DNMBP, ENPP2, ADAMTS17, LTB, SATB1, GXYLT2, CD3D, HLA-DMB, ACTN4, AHNAK, RCAN3, PYHIN1, EEIG1, STK17A, PYGL, CD84, CCDC50, ACSF3, TDRKH, HOXA7, RNASE6, PTPN2, NLRC5, TFPI, CDH1, IQGAP2, GNA15, ANXA5, FGR, TSPAN13, CD1E, TXK, SCML4, HSH2D, ATM, PPM1M, ARPP21, RIMS3, ANTXR2, ZEB1, SELL, ABHD15, MKI67, APLP2, TOX2, PITPNM2, OR10T2, RRM2, RBM38, NCF4, SPRED2, TCF7, TARBP1, DNTT, ITM2A, MDFIC, RHOBTB1, IKZF3, MAP3K1, ZNRF1, C1QBP, JPH1, RASSF2, UMODL1, PDE3B, MME, RPS6KA4, SIGLEC6, CCDC171, MS4A3, SPNS3, CD2, SLC2A3, LCK, PLXND1, APOBEC3F, SLA2, DGKA, XCL1, TBC1D9, ABCD3, E2F7

Column: Table_2.xlsx-Supplemental_Table_2-Unnamed_1
Genes (766): SCML4, HELB, PPP3CC, EEIG1, CD74, PTP4A2, TSHR, S100A6, OPN3, HSP90AB1, IGLL1, DENND2D, SQLE, PCSK5, TGFBR2, ISYNA1, CYSLTR1, SMIM24, RHPN1, RNF144A, CD1B, DUSP7, ZYX, OAS1, APBB1, MAN1A1, UNG, SYK, CBFA2T3, HOXA7, INTS1, NCAPG, ICOS, NCF1, ABI3, OPTN, STAT1, APOBEC3C, FGR, SMPD1, HAVCR2, CYTH4, CCNA2, ZBTB18, KIR2DL3, TOX2, SPNS3, TNFRSF21, WASF1, PAFAH2, PAXIP1, CTSW, BCL2L1, HLA-E, RGS18, GPNMB, XBP1, TNFRSF1B, SPIB, PLEK, TCL1A, IL2RB, MDM4, IFNGR1, MYBL1, AEBP1, CD79A, MOB1B, BAHCC1, ZNF608, CHD7, EDEM1, UBASH3B, PRSS57, RNASE6, TCF4, RNASE3, SERPINB1, APLP2, IL7R, CPLX1, HLA-B, HGSNAT, XYLT1, ANXA2, E2F7, PELI2, ETV6, LMO7, KIR3DL2, SFMBT2, TSPAN13, CCDC50, DENND5A, SMPD3, CCL5, EMB, GBP2, PIK3IP1, ALDH5A1, CYP2U1, CD8A, NOTCH1, PIK3CD, PYCARD, SLFN5, BACH2, BIN1, BCL6, TENM1, JCHAIN, CTNND1, ZNF683, ITGAX, PDE3B, IRF7, CHI3L2, THEM5, ADARB1, DDX60, ITM2A, XCL2, CSF2RB, GPR18, ASPM, CD1D, FCRL3, RORC, STOM, MAML2, MS4A3, NCF4, ANXA4, IL18, IDI1, THEMIS, STK17A, OSBPL5, BTG2, LIMS1, MCHR1, FADS1, CAMK1D, SLA, SAMHD1, SH2D2A, PIM1, FZD6, RUNX1, SLC2A3, ALDH18A1, GCSAM, CDV3, SNX9, SLC44A2, LGALS1, TOP2A, HSPD1, NLRC5, ATM, MXD1, GFI1, CHRNA3, LILRB4, GAPT, PITPNM2, NEIL1, ENPP2, RGPD3, MME, CTSG, MTA3, PDE4D, LRRC8C, HSH2D, SCN3A, RAG1, SLFN12L, CRIP1, ATN1, LTB, PRKCH, DPPA4, HLA-A, PARD3, GBP4, CD34, LDLRAD4, PLP2, DOCK5, ADGRE2, ZFP36, RGCC, SRM, RGPD2, SIGLEC6, TP53I11, PCED1B, ABHD15, BCL11B, NOTCH3, LEF1, TNFRSF25, HJURP, AREG, SERPING1, NELL2, ID2, RGPD1, CDC42EP3, LYST, TOP6BL, CD36, CYP51A1, SLAMF6, IGF2R, PLAC8, MYO7B, TASL, IFITM1, MYB, CD1C, RNASE2, MDFIC, NDFIP1, PDLIM1, BAG3, CDK6, CD28, KLRC4, SLC18A2, CHD1, RHBDD1, CD27, JUP, EPHB6, FGD2, ITGA5, GALNT7, OLFM2, MAP3K1, CD2, SERPINF1, RFX8, VPREB1, IL32, TNFSF10, INSIG1, C3orf52, SUCNR1, KCNK17, PTPN2, ABCD3, UCK2, MLLT11, TARBP1, S100A10, BTK, NME8, MX1, PARP8, ELANE, AQP3, IDH3A, KCNA3, HCK, CD52, ADA, LYN, ANXA1, GPR171, PRMT2, ETS2, CCND2, KLRC2, NCR3, GCNT4, CDKN2D, HHIP, CTSB, NDST3, MMP9, RASSF2, ACSM6, ADAMTS17, HLA-DPA1, TC2N, NEK6, EPHX2, PDSS1, CD300A, IL1B, NFKB1, SRGN, CXCR3, TCF12, PTGDR, ITGA6, CD40LG, TRAT1, PBX4, PTPRM, FBXL12, SPOCK2, LDLRAP1, MCOLN2, KBTBD11, CD226, CKS2, SLC23A1, CDH24, NDNF, SH2D1A, IRS1, GAS6, ESRP2, RASSF6, CDKN2C, ABLIM1, CISH, PRKCG, KCNG3, LRRN3, ETS1, ACAT2, ZNRF1, CDC20, ABCA1, MTRFR, ERG, DTX1, VOPP1, ANKRD55, TMC8, CCR9, DISC1, DHRS3, RAB13, CSF3R, GAB2, CD1A, HLA-DMA, RBM38, NRROS, HPGD, IKZF3, PLXDC1, KIF11, TBC1D3D, S100A4, DGKA, IL10RA, ADGRE5, CD8B, CARD11, DUSP6, SCARB2, MAP7, ADGRG5, CR2, NFATC2, IFITM2, XCL1, OAS2, CLEC4C, CYTIP, TFPI, BASP1, HLA-DPB1, RUNX3, FGL2, C1QBP, E2F2, KLRG1, ALOX5AP, ZBED3, CD3E, MPO, PPP1R16B, EGR2, DOCK9, KANSL1L, RASSF1, RIPK2, AXIN2, BUB1B, ACSF3, PRG2, HSPA1A, PIK3R6, PACSIN1, CSF1R, ACTN1, RPS6KA4, IRAK3, DAB2, ATP8B4, APOBEC3F, IQGAP2, CD247, RDH10, VAMP8, CXXC5, SPON1, KIT, HLA-F, CD248, CARMIL1, YBX3, PRF1, TDRKH, ELOVL4, IGF2BP2, HLA-C, MPP1, BTN3A3, UHRF1, PRTN3, RHOBTB1, FCRL6, PON1, FNDC9, TBC1D19, NET1, PEX5, PFKFB2, PIM2, ST3GAL6, RUNX2, DAPK1, CHRNB4, SPATA13, CBLB, HMGCR, CDH1, CLEC2D, GIMAP8, CYRIA, TBX21, S1PR1, GPRIN3, CST7, CIB2, TPM4, GSN, MAN1C1, ANTXR2, PLEKHG1, IGFBP7, IFI30, RHOBTB3, NFATC3, SCRN1, AOAH, LAIR1, APOBEC3G, RSAD2, ZAP70, CCDC171, CD96, P2RY14, BMAL1, PRL, CRTAM, CALN1, RRM2, MICAL1, ATIC, KCNRG, GAL3ST4, ZNF215, SEMA7A, TP53INP1, EPHB1, CCL18, ST6GALNAC4, AHNAK, SH3TC1, IFI44, CHMP7, CD244, GRN, CD4, LYZ, TAF4B, MAL, NLGN4X, SPRED2, IRF4, CD44, PREX1, HLA-DMB, CD5, MACF1, CLDN5, LY9, SELPLG, PTPRE, EPX, ADORA2A, SERTAD2, MPEG1, PCNX2, GNA15, PYGL, GBP5, CD38, JAML, GXYLT2, ACTN4, HHEX, ARPP21, HDAC7, AUTS2, CLIP3, BCL2L2, SULT1C4, DAPP1, TRABD2A, DACH1, ACY3, KLF6, DPP4, PRNP, UNC93B1, BTLA, LAT2, CFH, SLC7A5, AHCY, SATB1, RNASET2, GNLY, NAT14, ARRB1, TGFBI, SLA2, SPRY2, IDNK, SLC7A3, TAX1BP3, MEST, UGCG, DNASE1L3, GLCCI1, LCK, DHCR24, SSBP2, FCER1G, LDLR, DNMBP, NCR2, CD84, HPGDS, TTK, GIMAP4, IGFLR1, ZEB1, GIMAP1, ATP9A, GZMB, CD63, SOCS2, JPH1, PHACTR2, LAMP5, STAT4, XKRX, TXK, CHRNA5, HLA-DQB1, LRP12, LILRA4, FRMD6, SCD, NEIL3, SERPINB8, HLA-DRB1, ABCB1, TNF, ST6GAL1, OR10T2, STXBP2, KLRC3, GIMAP7, TLR7, HK2, TMEM176B, SIT1, PTGER2, CEP128, UGT3A2, ZNF280D, APBA2, COTL1, PTCRA, LETM1, CD1E, PPM1M, GIMAP5, TBC1D9, STK32B, PTPRS, FOXO1, BHLHE40, MAP1A, GBP1, WDR41, TPX2, CCR7, RCAN3, PLCL1, SLAMF7, F2R, IFI44L, MEF2C, RAG2, LIG4, SELL, GSE1, USP18, KLHL2, CAPG, NSMF, RIMS3, NKG7, SEL1L3, ZFP36L1, CMPK2, CREG1, CACHD1, ARL5C, VAV3, GIMAP2, OPALIN, IRAG2, KLRD1, TCF7, PLCH1, TASP1, MKI67, CD180, HSPB1, NFKBIZ, OR10R2, SKAP1, HLA-DQA1, GIMAP6, SCAI, SULF2, PECAM1, LPAR6, SLAMF1, TNFSF8, IKZF4, MFAP4, FCGRT, SPP1, CIITA, C11orf24, HLA-DRB5, XAF1, STMN1, ARRDC3, SLC29A1, TFEC, SERPINE2, GOLGA8O, FCRL4, TK1, BCKDHA, APOBR, THEM4, CORO1C, IFTAP, PRKCA, AMPH, MS4A6A, CNN2, BMF, TLR10, SYTL2, TPM2, KIF15, DLGAP5, CYBB, TSPAN7, CD3D, TYROBP, MMP12, AZU1, HERPUD1, ANPEP, NAGA, SCT, RAB37, HMGCS1, CLDN1, SCML1, TBK1, PLVAP, PIK3C2B, CCR4, DBH, ASIC1, GOLIM4, CTHRC1, GPR15, ARHGDIA, TNFSF4, SAMSN1, CDK2AP2, ITGAM, IL6ST, ARHGEF7, HOPX, SMAD3, B4GALT6, GCNT1, LIMS2, CHI3L1, STAT5A, MZB1, CAPN2, KLRK1, TSPAN32, FLNA, CERK, MYO1E, TFDP2, TIMP2, CPA3, NFE2, ANXA5, PTPN18, DUSP16, PYHIN1, TOX, PIK3AP1, FBLN5, CYBRD1, PLXND1, LGMN, UMODL1, LHFPL2, ARRDC5, IFITM3, MYO1F, MED13L, HLA-DRA, IGFBP4, FCGR3A, ARMCX1, RCBTB2, SLC20A1, BLNK, GPR183, IRF8, DNTT, GRAP2, FKBP5, SIRPG, JAM3, CD3G, TMSB10, SLC15A4

Column: Table_3.xlsx-Correlation_to_Basal_ECAR_Human-Human_Thymus; Table_3.xlsx-Correlation_to_Basal_ECAR_Human-Human_ATO
Caption: e.g., Ldhb and Pfkp in M-ATO, and HK1 in H-THY and H-ATO (Figures 5A–D, **Supplementary Table 3**)  (related to Figure 5 , 6, Supplementary Figure 4, 5): Results from correlation analyses between extracellular flux and transcriptional data in mouse and human thymocytes  Click here for additional data file
Genes (102): RPS18, RPS5, RPS14, RPLP2, RPS6KA2, RPS6KA1, RPL37, RPL27, RPL10, RPL7, RPS20, RPS25, RPL34, RPL21, PGK1, RPS6KA4, RPL5, PFKM, RPS9, GAPDH, RPL18, RPS3A, HK1, RPL12, RPL8, RPS24, RPS4X, RPS10, RPS16, RPL11, RPL31, RPS27A, RPL37A, RPL35A, RPS6KB1, RPS15A, RPL29, RPL18A, RPL30, PGAM1, RPS19, PFKL, RPL28, RPL23A, RPL36A, RPS7, RPS8, RPS27L, RPL27A, RPL24, RPLP1, RPL13A, RPS27, RPS6KL1, RPL39, RPS6KA3, RPL41, RPL36AL, RPS26, PKM, PFKP, RPL19, RPS3, ENO1, RPL35, RPL17, RPL13, RPS6, RPS28, RPL10A, RPL38, RPL9, LDHA, ALDOA, RPL22, RPL4, TPI1, RPL3, RPS2, RPLP0, RPS21, RPS17, RPS11, RPL32, RPL23, RPL26, RPS29, RPS15, RPL6, RPL7L1, RPL22L1, RPL14, RPS6KC1, RPS6KB2, RPS13, HK2, RPS6KA5, RPL7A, RPL36, RPL15, RPS23, GPI

Column: Table_3.xlsx-Correlation_to_Basal_OCR_Human-Human_Thymus; Table_3.xlsx-Correlation_to_Basal_OCR_Human-Human_ATO
Genes (257): MRPL36, RPL23A, RPS27A, RPS6KL1, RPL15, AKT1, RPL23, RPS29, MRPS35, ATP5F1E, RPS27, COX6B1, RPL41, MRPL9, MRPL54, RPL13A, ATP5F1B, MRPL2, MRPS16, RPS4X, ATP5F1C, NDUFA1, MRPL16, MYC, MRPL47, RPL22L1, STAT2, MRPS15, RPS14, RPL4, MRPS22, RPL27A, MRPS2, COX6C, MRPS21, RPL36A, NDUFA10, NDUFB10, RPS2, NDUFA11, MRPL1, MRPL45, AKT2, MRPL35, MRPS9, UQCR10, ATP5PF, RPS6, RPL34, COX5A, MRPL33, RPL3, MRPS25, RPS6KB2, PPARGC1B, NDUFS7, MRPS14, MRPL27, MRPL11, RPS3, NDUFA7, NDUFB9, RPS15, MRPL3, RPS3A, RPL6, MRPL30, RPS11, RPL12, RPS6KB1, MRPS17, NDUFA8, ATP5ME, NDUFB1, RPLP1, RPS16, MRPS11, NDUFB7, MRPS31, RPL5, RPL38, RPL35, RPS9, RPS25, NDUFA12, RPS26, COXFA4, RPLP0, COX8A, RPL39, MRPL52, RPS10, COX7C, STAT5B, ATP5PD, RPS23, MRPS12, UQCRC2, MRPL50, MRPL57, RPL7L1, MRPL49, MRPS27, MRPL51, MRPL38, RPS6KA5, NDUFB11, NOTCH1, ATP5F1A, MRPL55, NDUFA6, MRPS18A, DMAC2, NDUFB4, RPL29, NDUFB3, PRKAA1, MRPS28, MRPS6, MRPS7, RPL7, RPS21, TP53, STAT1, NDUFB8, KGD4, ATP5MC2, RPL21, RPS18, RPS6KA2, MRPL48, MRPL4, TFAM, ATP5PB, STAT4, RPS6KA1, RPL11, UQCRC1, MRPL39, RPS27L, RPL19, RPL14, NDUFS6, MRPL40, MRPS5, MRPL14, MRPL32, RPS19, MRPL18, MRPL13, NDUFV3, RPL22, RPS5, RPS6KA4, UQCRB, MRPS30, NDUFA2, RPL35A, NDUFA13, RPL36, RPL24, SREBF1, NDUFB6, COX7A1, MRPL34, RPLP2, ATP5PO, RPL7A, COX5B, RPS24, RPS20, COX7A2, COX4I1, MRPL41, RPL32, NDUFS1, MRPL23, MRPS33, MRPS23, MRPL44, ATP5MG, NDUFS2, MRPL17, MRPL20, MRPL37, NDUFV1, RPL10A, RPS6KA3, NDUFS3, RPL18, COX7B, MRPL21, UQCRQ, UQCRH, MRPL28, RPS15A, RPL13, RPL10, NDUFA9, MRPL19, RPS17, NDUFB2, RPS28, STAT6, MRPS10, RPL30, MRPL53, RPL37A, NDUFC1, MRPL42, ATP5MC3, MRPS18B, MRPS34, NDUFS8, NDUFA3, NDUFAB1, COX7A2L, MRPL10, RPL31, NDUFV2, RPL28, MRPL43, MRPL24, RPL26, RPL36AL, NDUFA5, RPS13, RPS7, CYC1, MRPL12, MRPS26, RPL37, ATP5F1D, MRPL46, COX6A1, STAT3, NDUFS5, RPS6KC1, PTPMT1, HIF1A, MRPL15, RPL17, RPL18A, ATP5MF, ATP5MC1, MRPL22, NFE2L2, SREBF2, MRPS18C, UQCRFS1, STAT5A, RPS8, RPL8, RPL27, NDUFS4, NDUFB5, RPL9
